Paper: PMC10244972
Gene lists read by software from the paper's tables and supplementary files (Rummagene). Names were converted to human gene symbols, whatever the organism studied; row order is not kept.

Column: rsif.2023.0172.pdf-11-Unnamed_0
Genes (17): CDC25A, CENPF, PPP2CA, ITPRIPL2, PRKCI, CAPN1, PPP3CA, KIF20A, MCM2, ATP2C1, ATP2B1, TOP2A, PIP4K2C, CCDC47, PPP2CB, CCNA2, PPP1CC

Column: rsif.2023.0172.pdf-11-Unnamed_1
Genes (7): RCN1, CCNF, DHFR, RRM1, GNAS, MSH2, PLK1

Column: rsif.2023.0172.pdf-14-Unnamed_3
Genes (24): TP63, EDNRA, CDC25A, CASQ2, P2RX6, TACR2, PLCXD1, SLC25A13, CAMK2B, PIP5K1B, PKD2L1, RHBDL3, PHKG2, PKDREJ, PI4K2A, LETM2, CAMK1G, CAPN6, PRKD1, PRKCG, PIP4K2A, PIP5K1C, PLCB1, HTR7

Column: rsif.2023.0172.pdf-14-Unnamed_5
Genes (21): CAPN14, CCDC47, PPIF, SPHK1, MYOF, PPP3CA, PLPP3, GNAS, PPP2CB, PPP2CA, ATP2B4, KIF20A, PLCD3, RACGAP1, PIP4K2C, CAPN1, CDC25C, MCM2, CDC25A, ATP2A2, CHP1

Column: rsif.2023.0172.pdf-14-Unnamed_7
Genes (17): SLC24A5, EFCAB6, GNAS, PPP2CA, ATP2A2, HTR4, CD44, MCM6, RHBDL3, ITPRIPL2, HPCAL1, SLC8B1, HOMER1, PIP4K2C, MYLK2, PPM1F, PLCD3
